Paper: PMC10273650 (part 1 of 2)
Source: Rummagene, which extracts columns of genes from supplementary tables. Genes are given as human symbols even where the study used another organism, and not in the table's order.

Column: 12967_2023_4228_MOESM1_ESM.pdf-0-MIF4GD
Caption: for EV separation [24], was used to separate plasma-derived sEVs and lEVs (Additional file **1**)  Additional file 1: Fig. S1. Isolation and characterization of plasma-derived EVs and proteomic analysis, related to Figs. 1, 2. A Schematic diagram of the sEV and lEV isolation procedure. B Representative nanoparticle tracking analysis plots of sEVs and lEVs. C Transmission electron microscopy images of sEVs and lEVs. D Relative grayscale of western blot analysis shows the presence of EV markers, Grp94 in lEVs, and Apo-A1 as a negative purity control. E Coomassie brilliant blue staining showing the distribution of protein content in sEVs, lEVs, and plasma. F Violin plot of the coefficient of variation for quality control; Histograms showing the distribution of coefficient of variation in sEVs, lEVs and plasma samples. G Venn diagrams showing the overlap of quantifiable protein between sEVs and lEVs samples. H Venn diagrams showing the overlap of quantifiable protein between sEVs, lEVs, and plasma samples. I Balloon plot showing the VIP scores in the PLS-DA model for the three components, and the VIP scores are presented as the average scores of PLS-DA components. J Venn diagrams showing the overlap of significantly downregulated DEPs in the four diseases among the three components and the overlap of downregulated DEPs in the three components among the four diseases. AS ankylosing spondylitis-related acute anterior uveitis, BD Behcet's disease uveitis, SCL posterior scleritis, VKH Vogt-Koyanagi-Harada syndrome, HC healthy control, DEP differentially expressed proteins
Genes (18): IRAK3 PPFIA1 RAB27A GPR155 NME1 GLCCI1 OCIAD1 PLXNA4 MTMR14 BASP1 VDAC1 RBCK1 ARRB1 PKN2 TECPR1 ABCE1 KRT31 ABCB11

Column: 12967_2023_4228_MOESM1_ESM.pdf-0-MON1A
Genes (17): UFC1 TMC8 CCDC124 PPIH TMEM179B PTMS MESP2 USP4 DNAJC10 TRAPPC11 FOCAD SEPTIN1 SLC30A5 CKAP4 FARSB SLC6A6 SERPINA10

Column: 12967_2023_4228_MOESM1_ESM.pdf-0-CRP_J
Genes (13): GLO1 ARHGAP35 SIAE CPNE3 INPPL1 MVB12B APOD RAC1 EIF3H HDHD2 ADPRS NPC1 MCRIP1

Column: 12967_2023_4228_MOESM9_ESM.xlsx-DEPs_in_sEVs-Additional_file_9_Table_S4_Related_to_Figure_4A_Differentially_expressed_proteins_between_one_disease_set_and_the_other_three_sets_in_sEVs
Caption: candidate biomarkers from the independent set of proteins in the Veen plot (Additional file **9**)  Additional file 9: Table S4. Related to Fig. 4C. Diagnostic performance of biomarker panels for AS, BD, SCL, and VKH
Genes (93): BROX ATP8B1 TRIM40 PIP5K1C NEXN XIAP NME1 TRIM4 GSDMD PAWR BAK1 CSTB NFKB1 H2AJ PKN2 PDIA6 VAPA FSTL1 SHMT1 ARHGAP4 KIAA2013 HEG1 AAGAB VDAC1 CFB ACAT2 C1orf198 LMNA DMBT1 TRAF6 EHBP1L1 GIPC1 PTPN18 TNXB STK39 DNAJC9 RGL2 OPTN ATP2B4 PFKL SLC11A2 YWHAH KRT31 HPSE ARRB1 ABCE1 PLEKHO2 GCSAML C2CD2L ATG4B RNASEL MTMR14 COX5B SLC30A7 PRKCB CSE1L DOK2 COMT MYO1C AKAP19 LRRC47 VPS18 VPS36 ETFA PLXDC2 SLC9A9 NDUFB4 FAM91A1 SHC1 TRAPPC13 ATXN2 PPP1R11 CMPK1 MAP4K2 RAB27A IRAK3 PSME4 UBQLN1 RPS6KA3 IMMT PREB DDAH2 ACADS MVD UBAP2L UBAC2 TRIP12 RPLP2 PPIB LGALS8 DTYMK TRIP10 HDHD2

Column: 12967_2023_4228_MOESM9_ESM.xlsx-DEPs_in_sEVs-Unnamed_1
Genes (83): TRIM4 PTPN1 CYLD ADD3 CCT3 DOK2 TMC8 ICAM1 PDIA5 MCEE SEC62 TIMP2 TRIP10 MMAB GLCCI1 RAB2A MICU2 MYO9B PPP3CA TXNL1 GRK5 F8A1 ARMC10 QDPR BKGD CNDP1 ECM1 TMOD3 TMEM163 PSME1 HECTD3 DHRS7 EML2 CTSW FARSA GNG2 ADIPOQ PRDX1 PKHD1L1 MPRIP MAPK8IP3 RGL2 NAPRT MAT2A AMBP NT5C3A TRIM21 TIMM44 NEXN FMO5 DTYMK SCYL2 BLVRA GART PAFAH1B1 ENDOD1 DOCK10 MPST SNX24 SCARF1 COMMD3 MTM1 FAM234A SIRT2 HDHD2 UPF2 PPP5C EFEMP1 NBEAL2 PREB ATP6V0A2 GCN1 CHCHD4 CCL5 GP2 ETFDH CPOX TM6SF1 RAPGEF2 ACSL3 TIMM8A GNPTG PPP1R2

Column: 12967_2023_4228_MOESM9_ESM.xlsx-DEPs_in_sEVs-Unnamed_2
Genes (70): PLA2G12A DENND4C CAT LMAN2 AQP1 TM9SF4 FLOT2 LRG1 NECTIN2 HSPA5 ABRACL ZNF185 PM20D1 PSMD14 PLS3 ATG2A ETFDH TMED10 NT5DC1 EEA1 CASP7 EHD4 NUCB2 JCHAIN ZC3H7B C1orf198 HEG1 BAG5 EMC2 ITIH2 MYO1D NIT1 VPS45 WASHC5 CALR TAOK3 BAK1 LAMP1 PDXDC1 ARPC1B PROSER2 UGGT1 CARS1 DNAJC9 SAA1 ATE1 VPS35L IDE CD40 UQCC1 EIF2S1 SLC9A9 FBXL8 CPNE1 DCPH1 PLOD2 GNPDA2 CCL5 HSP90B1 RASGRP2 UPF2 EMC4 KIAA0513 SAR1B PLEKHO2 PIGN LXN STXBP5 AZGP1 SLC12A6

Column: 12967_2023_4228_MOESM9_ESM.xlsx-DEPs_in_sEVs-Unnamed_3
Genes (132): CIAO1 COPZ1 RAB12 CETN2 TYK2 GNA13 SHBG ABI1 ARHGEF6 TPT1 SLC27A4 IMMT MFSD6 STIP1 TFG TC2N DAD1 GEMIN5 TSLIG3A DDAH2 IRAK3 ACADVL SYNJ1 MTCH2 PIN1 DMTN TMX3 SIRT2 CD82 PCCB PODXL ABRACL BAG2 EIF2B5 SELENBP1 PON1 SPPL2A TRADD GIGYF2 DDT AMBP PAWR SAMD9 BLVRA F5 TNIK PICALM TMOD3 P4HB CTSD ZFAND2B EXOC3L4 ARRB1 CCDC6 CHMP3 AAGAB SLC16A7 DOCK5 SRC GLCCI1 C16orf54 PPFIA1 AP2A1 HUWE1 NHERF2 HYPK STIM1 HSPH1 ETHE1 SLC25A11 QNG1 KRT16 GNG2 PSMD11 TSPAN33 HLA-E OCIAD1 RNASE4 MTM1 NDUFV2 MYO5A SEPTIN5 METAP1 DENND4C ABCE1 IER3IP1 RAB10 KNG1 AP1B1 DOLK BRK1 DEFA1 ENDOD1 FBXL8 LY6G6F HRG RBCK1 SPR SPN PAPSS2 MYLK SLC3A2 VDAC1 TMEM205 TMED2 ATP1B3 GPR107 JCHAIN CKAP4 SLC11A2 TMEM68 PFDN4 ERBIN SHMT1 SAA1 ADGRE2 ARF6 PTGS1 EIF2B1 PSMA5 STK38 SLC6A6 SLC37A1 RAB1A CUL3 TBC1D24 RNASEL TGFB1 DUSP19 KCNA3 LTBP1 UBE2N

Column: 12967_2023_4228_MOESM9_ESM.xlsx-DEPs_in_lEVs-Additional_file_9_Table_S4_Related_to_Figure_4A_Differentially_expressed_proteins_between_one_disease_set_and_the_other_three_sets_in_lEVs
Genes (155): ELP1 CISD1 GSDMD GAN H2AJ UBXN4 M6PR TMEM179B VPS54 EIF2S2 CNBP ITIH2 ESYT2 ARFIP1 FCHSD1 TMEM167A PSMB1 PLXDC2 IL18 SLMAP ACAP2 COG6 AP2M1 VKORC1 ORM2 SDC4 NDUFAB1 DEFA1 ELMO1 PPP1R9B SH3GL1 SLC35A4 ASAP1 TSPAN18 CHCHD4 SLC12A7 CDS2 ABHD12 AZGP1 OCIAD1 SLC6A6 NDE1 SLC25A24 PEA15 MICU1 SQSTM1 PDIA4 EMB KNG1 HM13 FOCAD PTPRB PPP2R5D ROCK1 SERPINA5 PRKAG1 SLC12A6 CAMLG TIA1 CALCOCO1 MON1A TMX4 GPLD1 NUTF2 NME1 SNAP29 UBR4 ADGRG1 MYCBP2 TIPE2 TMT1A VPS33B MTM1 NT5DC1 TRAP1 GLOD4 TRAM1 MYO5A CYLD PON2 SLC35D1 ACTB CDC42BPA LHFPL2 NUCB1 SERPIND1 DECR1 PPP2R5A CRLF3 SNX6 AGTRAP SLC25A10 SEC24C LMAN1 PGM2 MARCKS DNAJC10 MYG1 MFGE8 SMAD2 RASA1 H4C1 PROS1 COX5B ABHD14B MYADM HSPA14 EMC1 TUBG1 HEXIM1 PIP4K2A MAN2A1 ZFAND1 RAB3IP SSR3 GNG2 MYCBP MBP RBP4 GIGYF2 MESP2 HLA-B CEP41 SDF2L1 EIF4G3 NDUFB11 DYNLL1 CSNK1A1 SDF2 SLC16A7 PRKCA COG8 GLS ATG9A ICAM1 CCDC124 AP1M1 VPS25 RBCK1 NDUFS8 STX4 NAA10 PPP1R14A CRTC2 CNOT1 TECPR1 MAP2K2 LAMTOR5 ELMOD2 UBAP2L TF HCLS1 NUMB PITRM1 BSG

Column: 12967_2023_4228_MOESM9_ESM.xlsx-DEPs_in_lEVs-Unnamed_1
Genes (63): MAP2K2 PPIL3 PRKCB MCCC1 ELP1 ERLIN1 ZC3H7B RGS19 FYCO1 GOPC PIK3C3 UNC45A UBAP2L LCN1 CD55 LPGAT1 HEXA SDC4 PGM2L1 IPO11 PITPNM2 RGS6 CLN6 RPS2 LSM2 PYGM FBN1 LTN1 WIPI1 TOR1AIP2 DDAH2 CBL ATP5PD CEP41 SEL1L ERGIC1 PPM1L HDGF LST1 RPS17 OCIAD1 GUSB MAP4K5 USO1 EIF4G3 LMBRD2 CXCL5 ASPH ERC1 IL6ST TRAPPC10 HDAC6 CPT1A NECAP2 PIP4P1 PDAP1 ERO1A GRK6 PRSS1 CCDC47 TBC1D5 PTGR3 PTDSS1

Column: 12967_2023_4228_MOESM9_ESM.xlsx-DEPs_in_lEVs-Unnamed_2
Genes (107): APOF UBE2N UBAP1 RGL2 SCARF1 NDUFB10 SERPINA1 RPLP0 ITPR2 MCCC1 GIT1 NFU1 DEFA1 UBR4 MTM1 HBB KIAA2013 SEPTIN6 HBA1 MYCBP2 CD46 HINT1 CRLF3 TAOK1 GNPDA2 IGF2BP2 DEGS1 TRIM40 VMA21 C2 CBL EIF1AX SLC25A24 RABGAP1 HM13 HADHA RNPEP IVL ARFIP1 FBXO3 PXK S100A8 TBC1D23 MYCBP SDF2 GCN1 C1RL CD68 RPS3 RPL30 EIF3G DTYMK PSAP ERC1 MON1A TNPO2 ESYT2 BLOC1S4 LMNA CDC42BPB PRMT1 SLC12A7 NUP93 LAT SLC25A1 LETM1 MAN2C1 XPO4 SERINC3 RABGEF1 TBK1 B4GALT1 EIF2S2 STX8 RIPK1 GC BSG EEF2 CA2 DCP1A JAM3 IRAG2 RNASE1 WDR45B SLC12A6 RAB35 ARPC3 DNAJC3 ITCH ALG11 FKBP3 ATP6V1E1 EMC1 CHMP4B PPP3CA UQCRFS1 LPP ANXA1 SKIC3 CNOT1 PSMB8 GNG8 THNSL1 STK38 TSNAX ALG6 RPTOR

Column: 12967_2023_4228_MOESM9_ESM.xlsx-DEPs_in_lEVs-Unnamed_3
Genes (107): MAN2B1 ITIH2 FBXO3 REEP3 MAN2A2 GNAS BCAM SLC35A4 SUGT1 CRYL1 TRPC6 GMPR2 PIK3C3 C8B TBC1D9B SNF8 GFPT1 ARF6 MARCKS EVI2B C6 EXTL2 PIP4P1 F13B KSR1 VNN1 COPS2 PPM1L DAPP1 NUDT3 LCN1 TRAF2 CFI DEGS1 NUDT1 KHSRP SERPINF2 C8A XIAP IPO9 APOC2 EIF4EBP1 TK2 IFITM2 BRCC3 ECE1 ADRM1 OSTF1 EIF3K NDUFS8 LRRC8D CYTH2 ATP6V1E1 PRNP EEA1 PSMD4 HPX PPP2R5A DPYD VPS37B OSTC SPRYD4 CKAP4 TM9SF3 PON1 SKIC8 BLVRA PGLYRP2 MGP NUMB APOBEC3C HTT HACL2 C1R KDELR1 TRADD GAN BZW2 SLAIN2 RALGAPB IDH3A ERMP1 AKR1A1 SERPINC1 SLC6A6 ECHS1 APOB MBL2 SHBG ITIH4 ORM2 MPRIP VARS1 TMX1 ITIH1 FHIP2A RAB27A NAA15 CASP3 CD40 RBP4 TMEM179B HLA-B VPS54 TYK2 COPZ1 HLA-DRB5

Column: 12967_2023_4228_MOESM9_ESM.xlsx-DEPs_in_plasma-Additional_file_9_Table_S4_Related_to_Figure_4A_Differentially_expressed_proteins_between_one_disease_set_and_the_other_three_sets_in_plasma
Genes (137): BID ERP44 HECTD3 DCTD COL6A3 NUDC TUBB6 PMVK BAK1 CDH13 P2RX1 TOMM22 UCHL5 KIAA0513 IRAG1 ITIH2 FRYL ERO1A ADPRS NRAS CNPY2 NPC1 MASP1 DYNC1LI1 TMBIM1 SCFD2 DYNC1LI2 TAOK3 MPO NAPRT GSTP1 GLO1 CUL1 RNF167 SERPINA3 EIF3H TAPT1 PDAP1 SCAMP2 NNT TSPAN32 EMC1 YARS1 ABHD14B GLIPR2 A2M LRRC47 C4B PRPS1 CDV3 RPL30 EPS8 SIAE CALM3 HECTD1 PGLS CMPK1 ARHGAP35 EIF4G1 MTURN ZPR1 CFB IGFALS MCRIP1 BTK PKP1 RCN2 GGPS1 C3 SMAP2 ASAP2 RIC8A CRP WASF3 NDUFA2 PFKM CTSW ABCF1 SERPINC1 USP9X ATP1B3 LCN1 APOD CD58 FYCO1 PTRH2 FABP5 UBE2V2 CMC2 HDHD3 VPS35L MBOAT4 LMNA GSTM2 CCM2 KRT14 F9 XPO1 ARAP1 C9 HDHD2 LARS1 NUDT5 GALK1 PURB MTM1 SSR3 MYH9 GPR107 FADD TBC1D13 TECPR1 CPNE3 PMPCB APCS EPB42 BTN3A3 PDGFB TMED10 VAMP7 ANKRD34B FAM20B ARMCX3 IPO7 IPO9 PSMD5 LBP PTPN7 TMEM9 RAB7A EDC4 MVB12B PSMB9 CD300A RAC1 ARFGEF1 PRG4

Column: 12967_2023_4228_MOESM9_ESM.xlsx-DEPs_in_plasma-Unnamed_1
Genes (136): CRAT DDX19A HBG1 KPNB1 SERPINA7 EPB41L3 GPRC5C LYST CDH5 LAMC1 DAG1 EIF4G3 CXCL5 SYAP1 C2CD5 EIF1 PSME2 HYOU1 ATP2C1 EIF2S3 STAT1 TRPM4 IARS1 MTHFR ATP1B3 MTMR14 YTHDF2 NIBAN2 CRTAP HADHA PRDX6 ABCD3 HNRNPA3 HIBADH HS2ST1 HYCC1 MAP1B CST6 CTSB LTF SLC44A1 TECPR1 WASF2 RENBP ALCAM SAA2 EIF3L PLS3 TUBA8 PLA2G4A TBC1D24 XPO1 MAT2A RAB38 SLC2A1 PFDN1 MAP3K5 SELENOO UPF1 SRPRA EPS15 MFN2 GBE1 PPP1R3E ABAT MOSPD2 GSS RARS1 LACTB ATP5PO WASF1 RNF213 NXN DYNLL2 UBQLN1 RPGRIP1 MTM1 SERBP1 GMPPA PRKCSH IARS2 VPS36 PRUNE1 AZGP1 ATPAF2 CALM3 GGA3 ATXN3 DAP PIP4K2A ATL3 DPM1 STIP1 AMBP SULT1A4 ACTBL2 RPL30 GSN KIAA2013 ARHGAP6 ZPR1 STX18 UBA52 CALU PGM2 RAB33A RTN4 APOOL ANGPT1 SDF2L1 GLOD4 SRSF2 MCU VAMP7 PI4KA MAPKAPK3 NDUFS5 CUL5 CYB5R3 HPRT1 BTN3A3 WDR13 C4BPA SPAST SPARC APOC1 SUGT1 SMIM13 OXSM KSR1 SPTLC1 PPP6C ACAD8 UBE2V2 ABCB7 SERPINA10

Column: 12967_2023_4228_MOESM9_ESM.xlsx-DEPs_in_plasma-Unnamed_2
Genes (213): LARS1 FABP4 RPA2 FGB ACTN1 SLC30A1 HADHB USP47 PFDN4 A1BG SERPINA10 CFP IGF2 ATRN GET3 FAM20B ITGA2B OGA AMPD2 IPO7 AKAP19 CAMK1 GRK2 NIBAN2 PROC GPLD1 TREML1 NNT TIMP3 BCHE CD44 MAP1B CPN2 DDX6 TTR SERPIND1 C3 NCKIPSD SPAST C1orf50 TSC22D4 UBA7 APOF HECTD1 ACOT8 KCNN4 SERPINA7 EIF3G RAD23B TAOK3 HBD UBQLN1 C17orf75 ARL3 BET1 ATP8B1 KALRN IGFBP2 UNC45A PMPCB LCAT GFM1 CCNY PRKCA WNK1 SERPINA5 CDSN SDHC ACACA FKBP3 SEPTIN5 SERPINA4 SUGT1 TUBA8 LGALS1 NINJ1 C2 NCOA7 BLTP1 ANKIB1 WDR44 MYO6 TRIP10 DAP NUDT4 NT5C MSN ALG1 CTSD ME2 KIDINS220 SDF2 CPPED1 APOC2 PLCG2 SEC63 YWHAH TIPE2 ROCK2 FYCO1 DDX19A ARMCX3 NAGK RAE1 NRP1 CIB1 PGLYRP2 PPP6C AGPS SNAP29 ABCD1 PROS1 ITPA ATP6V1E1 ACY1 C1orf116 DOK1 ABCB7 ANKRD10 NXN CA1 MINPP1 ANGPTL6 TMEM175 ARG1 ENO2 SOD1 SCIMP CLIP1 HBB ITGB3 DNM2 VPS26C AP1M1 HYCC1 ROCK1 LSS ANPEP ACSF2 TMEM9 YARS1 ADAM10 MYO5A MAT2A RBP4 SEC13 VTI1B KLKB1 MT-ND4 FUCA1 AMBP SLC6A6 YWHAB SELENOO HRG HBA1 FLNA APOB PPM1B GSPT1 MBL2 GCDH NARS2 ERP29 TM9SF4 KPNA3 PIGB FAM234A NUDT5 PTPN11 HLA-B IRAK1 ERMAP SMAP2 STOM CERS2 OPHN1 RHEB PDHB MGMT BDH1 C4BPB KRT14 APOC3 HBG1 ICOSLG RBM8A CDK5 NAGLU CAD PSMA5 UBE2M TMBIM1 XPNPEP1 MTPN MTMR3 DENND3 SEPTIN9 TGFB1I1 PON1 CAND1 ASAP2 VIL1 EIF2S2 PRDX2 DCTN2 SERPING1 TMEM43 SERPINB6 F10 SLC7A1 ABHD14B RHOA

Column: 12967_2023_4228_MOESM9_ESM.xlsx-DEPs_in_plasma-Unnamed_3
Genes (165): IKBKB CD37 SPNS1 GNG8 MADD APOF GNAI1 ITIH2 AGTRAP SQSTM1 C1orf116 LRRC32 TPD52L2 CRP ACAD9 APOA2 REPS1 GNB2 HABP2 SAA1 PON1 COMMD3 DYNC1LI1 GPR107 NDUFAB1 PRKAA1 SNTB1 VTI1B ALG2 INPPL1 KIF13B SEC24B AHCY FRYL APPL2 FGFR1OP2 CDV3 SEC24C A2M MYO5A PPP3CA ARHGAP35 ZMPSTE24 RELN STK39 DYNLL2 TOM1L2 PON3 STEAP3 FKBP3 PGLYRP2 CCNY DNM3 TREML1 MCU HACD1 APOD RNF213 TNS1 SNX9 PF4V1 BKGD APAF1 AMBP MVB12B CFB ATG2B ANGPTL6 GNPAT MCEE SVEP1 C9 WASF3 ADPRS SSR3 LAT MFN1 FABP5 MTSS1 CCDC6 GPLD1 PSMA3 IGFBP3 DAAM1 APOE UPF1 ATL3 UNC45A SCFD1 GRK2 LBP LMBRD2 HDHD2 RAB7A RAB12 NPC1 NDUFV2 AKR1B1 GYS1 APOC2 TGFB1I1 IGF2 PIGR PTRH2 HGFAC ELOC DOK1 GLIPR2 MT-ND3 MCAM NAGLU TRAPPC9 ATP5PF GAPVD1 TMEM41A ACTN4 C7 FCGR2A FBXL20 IARS1 TBC1D1 C17orf75 PDGFB PTPRJ ASAH1 HNRNPA3 PIP4K2A HPCAL1 RBP4 PSMD5 MAN2A2 TM9SF3 IGSF8 MTPN MAP3K5 DOCK10 SLC2A3 PLXDC2 USP9X SYNCRIP GPR180 IDH3A CCDC88A TBC1D10B PPP3R1 GPRC5C EIF3H SMIM13 SERPINA4 SHMT1 RNF31 PPA1 EDC4 MICU2 CMTM6 STAT3 DENND4A EIF2S3 RASA1 XPNPEP1 SDHB RAD23A CDH5 DOK2 ARFGEF1

Column: 12967_2023_4228_MOESM8_ESM.xlsx-DEPs-Additional_file_8_Table_S3_Related_to_Figure_2A_Differentially_expressed_proteins_between_the_diseased_group_and_healthy_group_in_sEVs_lEVs_and_plasma
Caption: individuals at high risk of uveitis and SCL was identified (Fig. 2A, Additional file **8**)  Additional file 8: Table S3. Related to Fig. 2. List of differentially expressed proteins for comparison between groups in sEVs, lEVs, and plasma
Genes (74): SAA1 DCAF7 TPD52L2 KANK2 DEFA1 C2CD5 STX18 SIRT5 SLC35A4 NAT1 H2AJ CERT1 PPIH ABCD3 FARSA PCYOX1L RDH11 ARHGEF6 HBA1 SCRN3 LTB4R CALML3 LSR RAP2C EHBP1 HP NRBF2 PRDX2 SEL1L RAB12 LMAN1 FAM120A IER3IP1 VSIR CORO1B MGMT CCDC88C ANKS1A WASHC3 RANGAP1 PITRM1 ATP1A1 PPFIA1 MRPL22 CD69 PTK7 LMF1 COPS8 INHBE LAMTOR2 SLC25A35 ARHGEF2 DYNC1LI2 HECTD1 VPS37C NME1 APOF VPS13A DRG2 GRHPR GYS1 SURF4 PSMD1 MT-CO2 EDF1 DGLUCY HBD HBB LSM3 MESD PTPN18 CRTAC1 MTURN FBLN1

Column: 12967_2023_4228_MOESM8_ESM.xlsx-DEPs-Unnamed_1
Genes (171): NUDT5 TMEM40 PLOD1 H4C1 MARCKS UBQLN1 HBA1 VPS36 H2BC14 ERC1 LTB4R MAP4K5 CFL2 STK38L MYCBP2 GET4 DUT GAB3 HPX ACKR1 DBN1 DRG2 NOMO2 TMEM179B AGAP2 SERPINA7 CAT S100A8 EFHD2 TPM4 SLC30A7 CLCC1 HP TWF1 CHMP7 DERL1 APOC1 DTYMK RIPOR2 APOA1 SLC2A1 LCLAT1 PRDX2 DCTN6 NAA10 ANK1 GP1BB PAWR LMF1 RTCB BCHE APOB DEFA1 ORM2 SOD2 GYPC DDI2 EMC2 FLG ORM1 TRAF2 MASP1 CCDC22 TRIOBP GDAP1 GYPA STK26 KYAT3 ZC3H15 ARHGEF2 CTSD TGM1 RHOT2 TOMM22 LOC102723407 LRG1 VDAC1 RINT1 MIMS2 SAMD9 EPB41 ARL2 CYB5R3 MPL NUDT2 SAA1 APOE SLC4A1 HYPK SPTB MPO NDUFAF3 CCRL2 RAB33A RIPK1 TEX264 TMED10 TPM2 ATP5ME COX6C S100A9 GRAP2 GFOD1 SEPTIN5 FLOT1 NAGLU PFDN5 ACY1 BCR FAHD2A KLC4 UBE4A PRKCD MFSD2B APOC4 TRAPPC11 CDK5 FKBP1B SPN SPTA1 SERPINA3 CREG1 EMB ADAMTS13 ATP2A3 PLSCR4 NMT1 FAM3C CASP6 GALNT2 VWF EPB42 ARG1 CAMP PSMC6 FRMD4B RHAG RPTOR MECR PLXNB3 C4A PROSER2 RPLP0 PDHA1 SLC29A1 SERPINA1 CHCHD4 ABRACL AFG3L2 LUM TBCEL CD47 TNC KRT2 EIF2B5 LSM1 EMC4 RNASE1 DIABLO C8B PSMD9 TLN2 RHD HS1BP3 ACTN1 CYBB KPNA1 MYL12A C9 UFM1 PMPCB

Column: 12967_2023_4228_MOESM8_ESM.xlsx-DEPs-Unnamed_2
Genes (91): ADK CRP TUBGCP3 SCRN1 PPP1R7 TARS3 CD58 PBDC1 TWF2 ANG NFIL3 TMOD3 IRAG1 YWHAH CCS PAICS LGALS1 GOLGB1 PLAA PON2 CPNE2 FKBP2 PTBP1 FAU SAA1 AQP1 KLC4 NDUFV2 SOD3 GMIP PRKG1 VAPB S100A11 PIGR DYNLL1 PPP1R11 SSBP1 CPNE1 MYO1D SMYD3 SOS1 PSMD10 AP3D1 RAPGEF2 VPS35 HNRNPL DDX6 PMVK WDR13 KCNN4 STING1 DHRS1 GEMIN5 MT-ND1 VWA5A BOLA2 LPL DIP2B ATP6V1G1 CABLES1 AARS1 MTHFS PPP1R3E ACOT9 GNB4 IQGAP2 UBE3B PSMA2 EMC8 IFT25 RNF126 HBA1 STX7 AGRN FHOD1 NECTIN2 RAB6A TIMP3 PDCD6IP ATG2A ROCK1 KTN1 ALDOC HBB VAMP5 HYPK GYG1 TXN2 HBS1L STAT3 YBX1

Column: 12967_2023_4228_MOESM8_ESM.xlsx-DEPs_of_four_diseases_in_EVs-Unnamed_1
Genes (131): ATP1B3 CALML3 BSG AMBP RAB31 YWHAH IQGAP1 SNX9 GNG2 TBC1D24 MCEE ACSL3 NDUFS5 IGFBP2 SLA2 FMO5 AIG1 DLG3 TPD52L2 MTPN ECM1 TXNL1 RAB5B F11R C4B SHBG ABCD3 SIRT2 GMPS CTSW GAN CLPTM1L ACSS2 CORO1B PLCB2 TESC SLC35A4 MAPK8IP3 PF4V1 PRDX1 TTC9C HP TBC1D22A PABPC1 PLAUR SCYL2 TOM1L2 PPP5C ARMC10 S100A4 ANKS1A TRIM4 RAB4B IRAK1 TRIOBP AIDA GCN1 CCL5 CERT1 F5 RELCH SESTD1 CD69 PTK7 ATP1A1 TNPO1 VPS35L PCCB HECTD1 DUSP3 DCAF7 GART FCER1G F2R NMRK1 INHBE BPNT1 NADSYN1 MYADM RAB2A PRPS1 PDAP1 TRPC6 CAPN2 TMEM163 MMAB CD226 BKGD HGD TRIM21 CCDC88C NDUFA10 UBAC2 FCGBP LRRFIP2 GDAP1 ENDOD1 MYO9B ETFDH SIRT5 NME1 CFHR1 VPS37C PSMD1 SH3BP1 DGLUCY PTRHD1 DENND4A EIF3E CHCHD4 HBD TACC3 TRAF6 PPIH MANF WDR77 SEL1L RARS1 TM9SF4 SKP1 EFNB1 PLEC F8A1 APOF SPART RNASE4 PPP1R2 KANK2 CCT3 COG5 CPOX
